Paper: PMC10958052
Gene lists read by software from the paper's tables and supplementary files (Rummagene). Names were converted to human gene symbols, whatever the organism studied; row order is not kept.

Column: 41467_2024_46634_MOESM10_ESM.xlsx-Sup_Fig_9a-ISG_Data; 41467_2024_46634_MOESM10_ESM.xlsx-Sup_Fig_9b-ISG_Data
Genes (83): AAAS ABCE1 ADAR ARIH1 B2M BST2 CAMK2A CAMK2B CAMK2D CAMK2G CD44 EIF2AK2 EIF4A1 EIF4A2 EIF4A3 EIF4E EIF4G1 EIF4G2 EIF4G3 FLNA FLNB HLA-A HLA-B HLA-C ICAM1 IFI30 IFIT1 IFIT2 IFIT3 IFIT5 ISG15 KPNA1 KPNA2 KPNA3 KPNA4 KPNA5 KPNB1 MAPK3 MID1 MX1 NCAM1 NUP107 NUP153 NUP155 NUP160 NUP188 NUP205 NUP210 NUP214 NUP35 NUP43 NUP50 NUP54 NUP58 NUP62 NUP88 NUP93 NUP98 OAS3 PDE12 PIN1 PLCG1 PML POM121 PPM1B PTPN1 PTPN11 RAE1 RANBP2 RPS27A SAMHD1 SEC13 SEH1L STAT1 SUMO1 TPR TRIM2 TRIM25 TRIM3 TRIM46 UBA52 UBE2L6 UBE2N
